Paper: PMC3987971
Gene lists read by software from the paper's tables and supplementary files (Rummagene). Names were converted to human gene symbols, whatever the organism studied; row order is not kept.

Column: 814598.f1.pdf-0-Unnamed_4
Caption: The differential gene expressions (DEGs) in B cells of SLE males and females were determined by microarray. Only 26 gene expressions were down-regulated in SLE females versus SLE males, which of most genes were linked to Y chromosome (Supplementary Table 1). And eight DEGs (CYorf15A, DEFA4, NLGN4Y, CAMP, KIAA1666 and three LTF varients) have non-significant different between healthy females and healthy males (Supplementary Table 1).The KEGG pathways analysis revealed that pathways associated with B cells of SLE males were Ribosome-relevant signaling pathways, indicating the abundant protein synthsis in abnormal B cells (Supplementary Table 2). The Genmapp pathways analysis 27 enriched signaling pathways, including biological process spermatogenesis, cellular component male gamete generation, and cellular component gametogenesis, et al (Supplementary Table 2). Top ten enriched signaling pathways with significant association with DEGs or with estrogen-relevant DEGs (SLE females/SLE males) were provided in Supplementary Table 3 and Supplementary Table 4.358 DEGs in B cells of healthy females' and males' comparison were subjected to perform the signaling pathway analysis based on KEGG databases. A group of 65 DEGs are found connected functionally, including the estrogen-relevant DEGs described in Figure 4 (Figure S1)  Click here for additional data file
Genes (12): DEFA4 KDM5D NLGN4Y DDX3Y ZFY RPS4Y2 RPS4Y1 USP9Y CAMP UTY EIF1AY LTF

Column: JIR2014-814598.pdf-2-Gene
Genes (7): DEFA4 CAV1 LTF HOMEZ CD200R1 CAMP PLAAT2

Column: JIR2014-814598.pdf-10-Gene
Genes (24): ZFY UTY MKKS CD3D CD200R1 AQP3 PLAAT2 KDM5D USP9Y PTGDS CXCR3 DDX3Y CAV1 NT5DC2 GOLPH3L RPS4Y1 TNFRSF17 GINS2 PNPLA4 LCN10 MIA IL7R EIF1AY HOMEZ

Column: JIR2014-814598.pdf-11-Gene
Genes (28): PLPP3 CCR9 IGFBP7 IL7R MKKS CEACAM1 AQP3 PTGDS DDX3Y RPS4Y1 PLAAT2 TNFRSF17 LCN10 ZFY CD2 GNLY KLRC3 GZMH NAPEPLD CXCR3 MIA HOMEZ EIF1AY CAV1 FAM153A CD8B CD200R1 IFNAR1
